Source: Rummagene, which extracts columns of genes from supplementary tables. Genes are given as human symbols even where the study used another organism, and not in the table's order.

Genes (9): GAPDH, SESN2, CLEC7A, SLC7A11, HSPA1A, IL33, ATF4, TNFAIP3, CARD9
Column: v1.xml-Table_1-Examined_marker

Genes (8): SLC7A11, CLEC7A, ATF4, HSPA1A, CARD9, SESN2, IL33, TNFAIP3
Column: v1.xml-Table_3-Gene

Paper: PMC13574585
